Gene lists read by software from the paper's tables and supplementary files (Rummagene). Names were converted to human gene symbols, whatever the organism studied; row order is not kept.

Genes (147): PDCD5, PGAM1, MDH1, HSP90B1, STAT3, BASP1, PSAT1, GARS1, TRIM9, MALT1, HMGB2, OAT, NUDCD1, UBC, RACK1, TALDO1, SMAD5, ESD, HINT1, SOD2, SUB1, CS, MARCKSL1, ZNF746, SMAD1, HSP90AA1, TAB3, RDX, PNP, TNIK, NCCRP1, MSN, PLEKHG4B, TBCB, CHUK, CLIC1, TPM3, GART, PGD, POF1B, TAB2, HIF1AN, MAPK6, HSPA1L, ECM1, MDH2, SMURF1, HSP90AB1, TOMM20, IKBKB, STATH, PDLIM7, ALDH2, EZH2, SHMT2, P4HB, ZNF593, ARHGDIA, RUVBL1, GLO1, PGK1, RAB7A, CNTN2, NAXE, CUL4B, IKBKG, MTPN, MYC, BSG, ETFA, ANXA5, ECHS1, CDC37, FKBP3, FKBP5, PDIA4, MAP3K14, HMGB1, FKBP4, TKT, PPP6C, NEK4, AHCY, HSD17B10, EEF2, SLC9A1, BBS10, PPP5C, MAPK8IP1, EIF5A, PRDX3, TMPO, GLRX3, SHARPIN, EZR, ARRB2, PRDX6, CNPY2, HPRT1, CBR1, PARK7, PDIA3, PAICS, PPP2CA, COPS5, MED4, PA2G4, ALDH1B1, UBA1, PPA1, MAP2K7, PCNA, MTHFD1, AHSA1, VDAC1, CANX, CYCS, PPIB, TRAF6, TAB1, RIPK1, UCHL1, SOD1, ATIC, AK2, TUFM, CTBP1, CALR, ACOT7, GOT2, BUB3, YWHAH, AKTIP, ELP1, HSPE1, ACAT1, TRAP1, SMAD9, GDI2, CAPZA1, EGLN3, APEX1, CLTC, RBX1, RNF19A, NDUFS6, TARS1
Column: MOL2-17-2356-s004.csv--Proteins_with_literature_evidence_of_TAK1_interaction_curated_from_BioGRID_StringDB_IntAct_and_MINT_databases
Caption: ABI1 and TAK1/MAP3K7 interactors were curated from Mint, IntAct, Biogrid, and StringDB databases (Table **S8**)  Table S8. Known ABI1 and TAK1/MAP3K7 interactors, curated from StringDB, MINT, IntAct, and BioGRID interaction databases  Click here for additional data file

Paper: PMC10620119
